Paper: PMC3694155
Source: Rummagene, which extracts columns of genes from supplementary tables. Genes are given as human symbols even where the study used another organism, and not in the table's order.

Column: pone.0066702.s004.doc-0-13C_Shift_ppm
Caption: EPI 1H and 13C NMR chemical shifts. Atom labels accordingly to Figure S1.(DOC)  Click here for additional data file
Genes (9): C12orf57, C2, C3, C4A, C5, C6, C7, C9, SUPT20H
